Gene lists read by software from the paper's tables and supplementary files (Rummagene). Names were converted to human gene symbols, whatever the organism studied; row order is not kept.

Genes (13): EGR2 PIK3R3 FOS CREB3L2 CCNE2 IKBKE AKT3 E2F1 TP53 CREBBP CASP8 BCL2 PCNA
Column: WJG-30-1911.nxml-Table_1-Gene

Paper: PMC11036500
